Paper: PMC6701647
Source: Rummagene, which extracts columns of genes from supplementary tables. Genes are given as human symbols even where the study used another organism, and not in the table's order.

Column: ott-12-6591.nxml--Gene
Caption: six gene markers were found to be independent predictors in childhood AML patients, see **Table 4**  A six-gene signature identified by multivariate Cox regression analysisSLC17A7MSX2CDC26MSLNCTSZDEFA3
Genes (17): CDC26, CHIT1, CTSZ, CXCL1, CXCR2, DEFA1B, DEFA3, DEFA4, FBXO2, FBXO21, FFAR2, LYPD2, MMP8, MSLN, MSX2, RAMP3, SLC17A7

Column: ott-12-6591.nxml--id
Genes (6): CDC26, CTSZ, DEFA3, MSLN, MSX2, SLC17A7
